Paper: PMC10795458
Gene lists read by software from the paper's tables and supplementary files (Rummagene). Names were converted to human gene symbols, whatever the organism studied; row order is not kept.

Column: 12935_2024_3225_MOESM2_ESM.xlsx-MN21-01-Unnamed_5
Genes (120): PITPNM2, LRFN4, CDH11, KCNJ18, TTN, SF3B1, EYS, GOLGA6L9, RC3H1, NF2, PROB1, F12, SERAC1, SPATA2L, ADAM29, NOP16, OR5B17, CFAP69, PDE7A, TNN, ATN1, NLRP14, GSTCD, ATXN1, CEP162, MYH14, FSIP2, NBPF26, DCT, SYNGAP1, PCLO, PDE4DIP, RASGRP4, NBPF19, MAG, FNDC8, C6orf15, TMEM25, EXOSC4, PXDN, C1orf122, FCGBP, DCAF4L2, WDR7, HIVEP3, MAGEA12, ANKRD53, GPR25, ZNF594, LMTK1, PRAMEF13, LPIN2, FIZ1, METRNL, USP26, WASHC2A, CTBP2, MAML3, NBPF11, TYW1B, FOLR3, NUBP2, PRAMEF10, FSCN2, VPS13D, LIX1L, KIF1A, SCUBE3, TIMM23B, ZAN, NOSTRIN, YBEY, KCTD10, COL4A2, DENND4B, MLKL, XKR6, SCN11A, MPRIP, GPRC5B, TMEM102, CENPB, MUC4, BPNT2, TFEB, GCHFR, DECR1, ZFHX3, GATD3, CNTNAP3B, USF3, JAGN1, KLHL35, AJUBA, MDGA2, N4BP3, SLC37A4, SPATA20, XRCC4, PPP2R3B, MEFV, OR9G9, MUC20, CYP2J2, AGAP9, KRTAP5-3, GPR179, URI1, CYLC1, HLA-DPB1, GPRIN2, PRAMEF19, CES5A, SNRPG, NBPF12, KIAA1217, MUC5AC, PSG7, MUC3A, SIDT2

Column: 12935_2024_3225_MOESM2_ESM.xlsx-MNO21-01-Unnamed_5
Genes (127): ZAN, HIVEP3, EYS, METRNL, MAGEA12, ATN1, FCGBP, CTBP2, MAML3, MAG, TRIP10, SYNGAP1, CYP2J2, GATD3, PSG7, OR5B17, NUBP2, SCUBE3, FKBP15, C6orf15, DCAF4L2, KCNJ18, TTN, GCHFR, KRTAP4-2, MCF2L, NPIPB11, NBPF11, SERAC1, PITPNM2, YBEY, F12, GPRC5B, ZNF594, MDGA2, PRAMEF13, COL4A2, MEFV, KRTAP5-3, ZFP36L1, ZFHX3, WASHC2A, LIX1L, RC3H1, DCT, PPP2R3B, FSCN2, NBPF26, MYH14, SPATA2L, TMEM25, MAMDC2, HLA-DPB1, CFAP69, NBPF19, PROB1, GPR179, LRRC56, EXOSC4, KIF1A, CEP162, NLRP14, PTGER1, GSTCD, KIAA1217, ATXN1, KLHL35, SLC37A4, TNN, PDE4DIP, NF2, GOLGA6L9, FOLR3, FNDC8, SCN11A, LRFN4, URI1, EFCAB8, DECR1, PRAMEF10, GPRIN2, MLKL, CYLC1, ARK2N, MACC1, NOP16, C1orf122, AGAP9, PRSS55, CES5A, DENND4B, RASGRP4, MPRIP, CDH11, CNTNAP3B, OR9G9, MUC5AC, PXDN, PDE7A, TIMM23B, GPR25, JAGN1, SPATA20, USP26, TMEM102, N4BP3, PCLO, CENPB, TYW1B, POPDC3, LPIN2, AJUBA, FSIP2, MUC4, NBPF10, NOSTRIN, ADAM29, NBPF12, SIDT2, USF3, VPS13D, MUC3A, WDR7, MUC20, LMTK1, KCTD10, MUC2

Column: 12935_2024_3225_MOESM2_ESM.xlsx-MN21-02-Unnamed_5
Genes (126): DCAF8L2, GOLGA6L9, MUC5AC, TMCO6, DONSON, TMEM185B, FLG2, PIF1, NBPF12, PKHD1, TUBB2A, TYW1B, TMEM259, PIGN, MUC3A, KCNJ18, NBPF14, CDC5L, TAPT1, NEDD4L, PRUNE2, SUCO, BMAL2, FCGBP, ZNF831, PHF2, FOLR3, GRIK2, CDHR5, UPK3B, MEOX2, RPL14, APOA1, CYB5D2, GLIS3, C10orf90, THSD7B, PPIAL4C, EXOC6B, NBPF15, KRT34, PTPN20, HOMEZ, LMBR1L, MALRD1, NPIPA1, TCP11X2, NOSTRIN, TIMM23B, SON, KIF1A, PSG7, TEX35, HLA-DPB1, TMC8, SH2B1, ITGAX, GPRIN2, MROH1, LIX1L, IRS2, MAP2K2, AIFM2, PKD1, PDE4DIP, CARMIL1, MYOM2, GOLGA8N, SLIRP, TRIM45, NCOR1, NBPF19, CES1, GPBAR1, KRTAP4-9, MTMR2, FAM229A, LRRC66, NIPA1, ZDHHC5, DPP8, ARHGAP12, SPP2, OR9G9, KERA, ABHD14B, KRTAP5-3, WWP2, BTNL2, MAP1B, GTF3A, VWDE, HTR3B, BMP2K, WASL, DYNLT4, FAM47A, USF3, PRKCSH, PTPN7, ITGAL, PRR14, ADRA2B, SLC22A3, EVC2, FAT1, MICA, KRTAP4-7, OR5D14, CNTN5, NF2, MYO18A, DYNC1H1, SSH2, PRAMEF19, GPR37L1, SLC12A7, ERFE, HS6ST2, MUC4, LOC100288966, CARD9, MUC20, TANC1, NBPF9, TENT4B

Column: 12935_2024_3225_MOESM2_ESM.xlsx-MNO21-02-Unnamed_5
Genes (122): VWDE, PTPN7, HS6ST2, SPP2, PRKCSH, PSG7, TUBB2A, RPL14, KRTAP5-3, GPR37L1, CDC5L, PTPN20, SON, SLC22A3, HTR3B, MYOM2, CYB5D2, C10orf90, MROH1, FLG2, NBPF9, MUC4, NBPF15, FASTKD3, ZNF831, UGGT2, FAM229A, HOMEZ, KRTAP4-7, PKD1, ITGAX, PRR14, GOLGA8N, DPP8, TENT4B, DYNLT4, GPBAR1, THSD7B, OR5D14, SUCO, LIX1L, BTNL2, ABHD14B, APOA1, TAPT1, WASL, SSH2, CES1, TCP11X2, TRIM45, MEOX2, CARMIL1, LMBR1L, FCGBP, ARHGAP12, NBPF12, TMEM259, SLC12A7, KERA, KRT34, KIF1A, NCOR1, PPIAL4C, NPIPA1, PRAMEF19, DONSON, PRIM2, MAP2K2, KCNJ18, SH2B1, PIF1, MYO18A, TANC1, IRS2, GPRIN2, ITGAL, ADRA2B, MUC20, AIFM2, PKHD1, OR9G9, LRRC66, NBPF14, PDE4DIP, MALRD1, NOSTRIN, NEDD4L, TEX35, AQP9, EXOC6B, TIMM23B, TYW1B, ERFE, UPK3B, PHF2, CNTN5, MTMR2, TMEM185B, BMAL2, DCAF8L2, MUC3A, SLIRP, NBPF19, GLIS3, TMCO6, MUC5AC, MICA, FAM47A, USF3, PRUNE2, CARD9, GTF3A, FOLR3, CDHR5, HLA-DPB1, LOC100288966, MAP1B, TMC8, NF2, FAT1, GRIK2, WWP2

Column: 12935_2024_3225_MOESM2_ESM.xlsx-MN21-03-Unnamed_5
Genes (161): MUC4, SPHKAP, SMYD1, DUOX1, MMP21, FCGBP, ADGRL1, HIVEP1, SMARCC2, TTN, MUC20, GFRA4, LRP1B, PCLO, RAB11B, MAP1S, SHISA4, EFCAB8, RBM19, FBN1, RTL5, NADK, BTNL2, VCX, ZNF609, KCNJ18, ACTRT3, MUC3A, OR4N5, TMEM230, TNS2, C1QB, OR9G9, PER1, TLL2, SLC25A15, HLA-DRB3, MUC5AC, TTC34, ANAPC5, SUB1, NBPF19, MPL, LYST, CTR9, TMPRSS7, NKX6-1, SPATA31A3, ALPG, ARHGEF16, PSMA4, ITGA4, PIDD1, MORN3, KRTAP5-3, GLIS2, MEF2A, KLHDC7B, CAD, ADRA2B, STXBP5, DSN1, CCN4, NBPF15, DUSP7, ITFG1, TRMT5, TPCN2, PPP2R3B, PRDM2, SNX29, ZFHX4, RMND5B, DSE, NBPF12, CPEB2, PDE4DIP, SLC38A9, NLRP4, LRBA, GRIN2C, REEP1, CHRNA3, SLA, GPC6, HIVEP2, SIKE1, PHLDA1, NBPF26, RTP2, NBPF10, IFIT5, ZP3, NF2, LAMA5, SMTNL2, NOSTRIN, GPHRA, IPO4, KLHL14, TYW1B, GNPTAB, C6orf15, SLC12A7, SLX4, SACK1F, EPPK1, RNF25, UBR4, OPA1, GPRIN2, COBLL1, OR12D1, DENND4B, MICA, CD244, PRAMEF10, TARS3, GARIN1B, SPATA31A1, SRGAP2B, FOXF2, MIA2, TIMM23B, CPNE6, ANKRD63, FRAS1, LMNTD2, ANXA10, MUC17, PSG7, TIAM1, METRNL, HLA-DPB1, TRAF7, USF3, PTCH1, ENTPD8, KLF14, PNMA6A, PRAMEF19, FOLR3, LOC100288966, PRSS33, MAML3, HIP1R, TOP1MT, CDSN, TMF1, PLOD3, PRAMEF13, TMEM72, LRP1, RPL14, ITGB3, CT45A10, PUS3, RIPK3, LIX1L, PPP1R36, TRPM8

Column: 12935_2024_3225_MOESM2_ESM.xlsx-MNO21-03-Unnamed_5
Genes (162): TMPRSS7, DUOX1, RBM19, NBPF19, MAML3, METRNL, DSN1, SPATA31A3, TYW1B, CPNE6, NBPF12, TNS2, TARS3, TOP1MT, REEP1, MIA2, VCX, C1QB, HLA-DRB3, OR9G9, KLHDC7B, RNF25, LYST, SPATA31A1, ITGB3, SHISA4, TLL2, PRSS33, RIPK3, EPPK1, IPO4, PLOD3, MUC17, KCNJ18, TIMM23B, FBN1, SUB1, SLC12A7, KLF14, RTP2, PKD1L3, TREML4, SACK1F, SMTNL2, PRDM2, GARIN1B, PPP1R36, PCLO, NF2, LRP1, SLC25A15, TMEM72, TRMT5, MICA, MAGEC1, ANKRD63, MPL, NOSTRIN, NADK, PIDD1, TTN, GNPTAB, TTC34, GLIS2, GPHRA, CDSN, ACTRT3, MEF2A, RMND5B, TIAM1, LMNTD2, MUC5AC, PRAMEF10, LIX1L, IFIT5, DYNC2I1, DENND4B, PDE4DIP, ANAPC5, MAP1S, RPL14, PSG7, HIP1R, TMEM230, TPCN2, TMF1, SLC38A9, CHRNA3, HIVEP1, CAD, PRAMEF13, NBPF10, GRIN2C, NKX6-1, CD244, PSMA4, STXBP5, SLA, LAMA5, SPHKAP, ITFG1, OPA1, RAB11B, CT45A10, KLHL14, CPEB2, ANXA10, ITGA4, GPC6, ALPG, ARHGEF16, HLA-DPB1, RTL5, HIVEP2, BTNL2, MUC3A, PHLDA1, CCN4, MORF4L1, LOC100288966, NBPF26, ADRA2B, ADGRL1, FRAS1, OR4N5, UBR4, PUS3, TRAF7, SNX29, CTR9, SRGAP2B, PRAMEF19, GFRA4, LRBA, FOLR3, NLRP4, LRP1B, C6orf15, USF3, PER1, SMARCC2, MUC20, DSE, ZNF609, SLX4, MMP21, PPP2R3B, EFCAB8, TRPM8, ZP3, DUSP7, FCGBP, SMYD1, PTCH1, GPRIN2, PNMA6A, KRTAP5-3, UPK3B, COBLL1, NUDT12, ZFHX4, OR12D1

Column: 12935_2024_3225_MOESM2_ESM.xlsx-MN22-01-Unnamed_5
Genes (139): LYZL6, CDSN, BTNL2, ATP2B4, NBPF8, FASN, LRRN2, NBPF14, PEX14, PRPF39, PDE3A, RDH16, KCNJ18, PRAMEF15, NBPF9, MUC6, P2RX5, IGFN1, TCP11X2, VWF, DUSP2, TIMM23B, MTM1, MUC5AC, MUC2, NOL6, FOLR3, FCGBP, OR9G9, MAML2, ZNF503, HEXD, PHLPP1, CDHR5, CRH, DMGDH, ITGA2, PCLO, PCDH11X, RPTOR, RPRD2, RSPH4A, FAM170A, FMNL3, LY6G6C, ATXN3, SPATA31A1, EFNA3, ZNF74, ATG4A, LRRC15, DOP1B, OPN4, DAP3, GNB1, NBPF26, SPMAP2L, SLCO1B3, PSG7, PCDHGA4, CATSPERD, PWP2, STIM1, MSANTD4, NOC4L, KAT14, ARK2N, USF3, GPX1, CILP, IL13RA2, KMT2D, NDC80, MUC3A, OCRL, NID2, TRAF7, C1orf53, ATXN1, PPFIA3, ADGB, NBPF12, FREM2, F13B, KIAA1210, GOLGA6L9, MUC4, MLNR, CCDC12, ZFHX3, ZNF705G, SLC67A1, SPANXB1, ETV6, PDE4DIP, B3GNT4, CACNA1S, SH3BP4, ATN1, FOXB1, WDR81, DELE1, SHANK2, MANF, DMC1, CCDC88B, SLC12A7, OR1S2, SMCP, MAZ, C6orf15, SPTBN4, NBPF11, OR1I1, ENO1, PROM1, HLA-DPB1, MUC22, HLA-DRB3, NKTR, PDHX, HK1, VEGFC, DCP1B, TF, SMIM22, OR2H2, DNAH3, MRO, PCBP4, LIX1L, ASIP, KRTAP4-9, MATN2, MEOX2, MUC20, COL17A1, CCNT2, PRAMEF10

Column: 12935_2024_3225_MOESM2_ESM.xlsx-MNO22-01-Unnamed_5
Genes (137): KRTAP4-9, HK1, PCBP4, HEXD, KIAA1210, MEOX2, PROM1, LYZL6, CRH, ZFHX3, TRAF7, MAML2, ADAM29, ASIP, GNB1, ETV6, LIX1L, PPFIA3, MUC3A, FAM170A, ATN1, PHLPP1, TCP11X2, GPX1, PSG7, KCNJ18, MATN2, ZNF74, PDHX, BTNL2, F13B, SPATA31A1, TF, C1orf53, PWP2, DUSP2, OR9G9, ATXN1, MUC4, LRRC15, OR1S2, ATP2B4, NBPF11, NBPF14, EFCAB8, MLNR, DNAH3, USF3, SLC67A1, PRAMEF10, ATG4A, CCDC12, FREM2, CDHR5, OPN4, NBPF26, CATSPERD, FCGBP, RSPH4A, NKTR, EFNA3, HLA-DRB3, VWF, IGFN1, SH3BP4, PRPF39, DAP3, MUC20, ZNF705G, FOLR3, KMT2D, NID2, CACNA1S, DCP1B, SMIM22, SPMAP2L, MAZ, CDSN, LRRN2, OR1I1, NBPF8, RPTOR, ARK2N, CILP, RPRD2, MRO, PEX14, PRAMEF15, COL17A1, SMCP, NOC4L, MUC22, WDR81, VEGFC, NBPF9, MUC5AC, FOXB1, NBPF12, ZNF503, DMC1, SLC12A7, ITGA2, IL13RA2, ENO1, NDC80, SPANXB1, MTM1, FMNL3, HLA-DPB1, PRIM2, P2RX5, PDE3A, FASN, PCDHGA4, NOL6, SPTBN4, MUC6, DMGDH, DOP1B, RDH16, SSC5D, CCDC88B, STIM1, PCLO, C6orf15, KAT14, B3GNT4, PDE4DIP, DELE1, TIMM23B, SHANK2, MSANTD4, SLCO1B3, ADGB, ATXN3, LY6G6C, OR2H2
